Source: Rummagene, which extracts columns of genes from supplementary tables. Genes are given as human symbols even where the study used another organism, and not in the table's order.

Genes (1042): GNAI1 ZNF655 ZNF391 KCTD15 CCND1 SLC16A14 ADHFE1 INHBB SYT3 CAND2 NSUN7 ZYG11A LRATD1 HPCAL1 PLBD1 TMEM98 GFRA3 CRB3 AS3MT PLLP SLC6A17 AGTR1 KLHDC9 CYP24A1 GIPC2 RBPMS2 MSX2 ZNF471 SLC22A3 PPP1R9A CCDC106 ALKAL1 PARP15 SEMA3E TMCO1 SULT1C4 CLIC6 HOXC4 ARRDC4 ANO5 H2AJ CADM4 AQP5 VIM FREM2 LPAR3 APBB1 KCNE3 PRTFDC1 ZNF382 DHX58 LMNA ICA1 GSDME EYA4 CA8 H2BC11 SRGN PDLIM2 MYADM MGMT GPR37 CXCL1 SETD6 ZNF570 TMEM63A ID4 ZNF829 SH3BP4 UGT8 ANKRD33B DEGS2 PLCB1 STARD10 GNB4 PRR15 PIP5K1B ZNF418 TBX18 KCTD3 KCNH8 TMEM108 POPDC3 NETO2 RASAL1 ASCL1 ZNF135 ZNF697 CPEB1 CRISPLD1 NYNRIN P2RX7 PCSK6 PSAT1 C1orf21 STAP2 ZNF83 P2RX1 HPN PABPC4L ZNF532 SLC4A4 PXMP4 IFTAP CDO1 APOBEC3D SNPH CLDN6 MMP17 PRDX2 RCOR3 DEMA1 LIFR MLPH KCNK1 PROX1 HOXA1 SIX1 KLHDC7B GNG7 CCRL2 EHD3 BRMS1L SQLE ZNF773 H2BC26 IRAG2 AKNA GRB10 NELL1 MANEA KBTBD11 SH2D4A ZNF578 FOXB1 XKR6 UBXN10 SLCO4C1 LARGE1 ZFYVE9 CDCA7L AMDHD1 FKBP10 WBP2NL MICAL3 ETV1 APOL3 IFITM2 EMP1 TUSC1 FCHSD1 VWA1 DOK6 UCP2 COL25A1 H3C6 H3C4 ASRGL1 PCDHB2 SLCO3A1 NCCRP1 ISL2 SLC17A9 ZNF354C EYA2 DNAJC15 EFS CSTF2T PCSK1 HPGD MAP7 FOXE1 PNMA8A STING1 S100A6 TMCC2 GGH GIPR UCHL1 TRERF1 BEND5 GCLC AIFM2 SYT14 HOXB9 IGF2BP3 ZNF492 LAYN CIB2 VMO1 TOMM40L CHST10 ZNF90 HSBP1L1 TSPYL5 PCNX2 GLRB CCDC8 FOXJ1 PTGER4 GSTO1 ST8SIA4 RASSF10 ANXA6 LYSMD1 IFFO1 ESRP1 FNDC4 SOX21 BACE2 TRPS1 ZSCAN1 CXXC5 CBLN1 VSIG10 DSP TMT1A DACT2 FLRT2 HOXD4 PNMA1 SULT4A1 HOXB4 BMP4 H2AC25 LGALS3BP ZNF486 BARX1 ZNF93 BAHCC1 DMGDH FES AKR1E2 ZNF585B RBM20 PON3 SUSD4 ZNF334 SLC15A3 ABCG1 CEP15 OLFM1 BCL11A INA RIMKLA ZNF562 ACAA2 PPM1L ZNF606 ANKRD34B DIPK2A PCDH7 FAT1 TNS1 DTX3 C1orf115 SPAG16 ILDR1 PLAG1 KCNJ5 CBLN3 OSBPL5 PARP11 ZNF701 CSF3R UNC13D MRPS18A SLFN11 LYNX1 FAM3B CFTR PSMB8 PDPN AKAP12 CHRNB1 IFIT2 GPRC5C NOD1 FSTL4 FOXI3 MX2 VLDLR H2AC7 ZNF671 MAN2C1 MATN2 PRCP ELOVL5 DYNLT5 KCNA3 CENPV SH3TC1 ZNF234 OTX1 TOX3 MYCN CBLC ALDH7A1 MANSC1 MICA NUDT12 PPP1R16B EPCAM RBM47 RWDD2B TDP1 FHL2 FOXQ1 STMN3 CPPED1 ZNF287 ZNF607 CPLX2 B3GALT4 PPT2 FAM110B LMO3 ZNF311 ZNF660 THRA CITED4 MRPS21 RND2 ITPRIPL1 HSPA2 CHST2 ZNF506 HDGFL3 RAVER2 IGF2BP2 PLXNA2 SYNGR1 CTNND2 LRRC4 KLK10 SLC6A3 PRLR PAG1 SATB1 KIF7 KIF15 CAV1 NR3C2 GOLT1A CD81 RIPK3 ADRB1 EDARADD HOXA10 IRAK3 TRIP4 GSTM4 IGSF9B DTNA FADS1 PPP1R3B SLC2A10 RNF212 ZNF132 MPV17L PRR5L HLA-DMA SMO ZNF280B TAFA5 MACROH2A2 EGLN3 FGFR1 GUCY1B1 PLAAT4 ERN2 NTNG1 ZSCAN18 ZDHHC8 RASAL3 ATXN7L1 CH25H TRIB2 ZNF763 AFF3 SFMBT2 FAM241B ENPP5 MARCKSL1 ADAMTSL3 OVOL2 DZIP1L SDR42E1 H2BC9 RUNDC3A SOX9 IRX2 LLGL2 AUTS2 TDRD10 ZNF793 C8orf48 LRRC3 ZNF28 ELMOD3 GSTO2 FAM20A CHPT1 TTC23 SLC2A3 TDRD5 ZNF610 TMEM9 PLEKHA2 C12orf56 SFRP1 VAX2 PGCKA1 ZNF233 COBL DDX25 SETBP1 PGBD1 VPS39 CD40 SLC46A3 ZSCAN23 LRP12 GHDC SAMD5 THEM4 PRKAA2 CHGB ZNF677 LEPR DEUP1 ZNF211 MAP1A ZNF468 ZNF347 CYB5R2 TNFRSF10D ZNF274 PRSS12 LYPD6B SHISA2 ADARB2 DIO3 PAQR8 PTMS LRP3 DMRTA1 LIX1L LRP4 CGREF1 ZFP3 SEC14L1 ZNF175 KCNS3 ZNF85 CTF1 PITX2 DEF6 GAS7 SOX13 PYGO1 GSTM2 RHOB IMPA2 NR3C1 ZNF577 LARP6 CAVIN2 SNCA WARS1 KL HOXD8 ARL11 SLC38A1 XAF1 HSD17B14 TRPV4 ZNF625 DDIT4L LY6E C16orf86 TESC PDE3B ZNF695 RPL39L RCN3 DGKE KRT7 WIF1 SIM2 SOX12 DCP1B TMPRSS2 SEZ6L2 LGI2 DPY19L2 AQP1 CHL1 LTBR NCK2 B3GALNT1 WASF3 C12orf42 TSPAN11 QPCT CLDN7 GBGT1 TMEM176B MSRA SCN9A ST3GAL1 ARHGDIB ZNF513 AGBL4 ZNF415 WDR86 ITPRIP ZP3 PCDH20 TESMIN MARVELD1 N4BP2L1 GJA1 GSTP1 SLC39A7 ADD3 RNF150 ASAP2 TUB PLEKHG2 IRS2 TMEM163 NXT1 KLHL23 PARP6 PIK3IP1 BMP8B ZNF572 ALDH3B1 SMOC1 NSMCE3 RPH3AL PRMT6 ZNF682 SACK1B FAM169A ANXA11 SDC1 ZNF154 PPP1R14A HOXA4 IFITM1 CMBL ALOX15B NKX2-1 SHARPIN TCF15 EVC2 ACSL5 SPAG6 AHCYL2 PROM1 LDHB MT1E DNALI1 FBXO27 USP44 MARK1 ICAM2 HPS1 WNK2 PHGDH SERINC1 CSRP2 ZNF530 ZNF548 ZNF667 CRABP1 ZNF844 CLDN3 MOCS1 KCNMA1 MAP2K6 ZNF454 JAM3 ZFR2 VSNL1 BASP1 TSHZ2 ZNF772 OPRK1 IRX1 MRI1 PRRT3 PHETA2 DGAT2 SCRN1 ZNF43 IGF2BP1 TAGLN2 ARL9 SLC16A1 SCNN1B OSR1 CAMK2N1 ERBB2 TM4SF1 ELOVL4 RIC3 BMPR1A HERC5 CDCP1 JHY TFPI2 CEACAM1 SCD5 RNF144A ADCY5 TRIM58 THNSL2 ZNF704 ZNF69 FIGN RARB CTSS KLHL9 NPTX2 SLC16A5 BST2 MAP1LC3A PDZK1IP1 RNF180 FZD10 ZDBF2 ZNF568 DMRTA2 MARVELD2 LGALS3 TMEM106A TUBB2A MYEF2 BMPR1B STEAP2 PARP10 SYT13 ADAMTS3 HLA-DOA KLHL21 BCL2L13 ENG ZNF470 B3GALT2 ZNF880 ZNF662 SLC6A11 GPR27 CHST6 ZNF582 RALGPS2 PLD5 AMPD3 ATP10A ALKBH3 H3C8 SOX11 PPP1R1B ZNF304 TMTC1 NMNAT3 SLC1A4 PFN2 NINL B3GAT1 DRD1 ZNF528 GPX7 SYCP2L ELMO1 INPP1 SLC12A5 ZNF215 HOOK1 GLB1L3 HEXA LXN MAP9 CDYL2 MNX1 TACSTD2 SLC7A2 PCDHB15 NCALD H2AC11 TBX3 TRAF5 IL4R ZNF496 ASCL2 GASK1B CD74 ZNF155 SMOX ZNF717 HAS3 RBMS3 PAIP2B GRHL2 ECHDC3 PPARGC1A SLC43A3 MAP4K1 UBA7 TUBB2B TMEM132D LRATD2 RPP21 PTK2B PKIA TF RAPGEF3 DRC11 ABI3 DSTN BSCL2 ZNF569 CYFIP2 MZF1 IGFBP2 RPS6KL1 IFI16 TMEM150C KLHL29 SLC41A1 GPRIN3 GJB3 ZNF462 BCL9 RHOD SLC49A3 YPEL3 SPC25 GALE ZNF813 STC2 TEAD2 CORO7 ZNF329 TBX5 ABO PPM1H ALPL FOXA3 HOXA7 TXNRD1 KLC4 NUAK1 ZKSCAN4 TMEM64 ZFP37 FZD6 SQOR FOXD1 LRRN1 CARD11 TFPI RFTN1 BBS5 JAKMIP2 ZHX2 PHYHD1 ZNF319 HFE RNLS YBX2 ETNK2 ZNF426 EIF5A2 AP1M2 ZNF433 CCND2 FOXA1 TAPBPL LRRK1 NNT HOXB7 MSC SLC34A2 ZNF134 BMP2 NUDT13 PCDHGB1 EFHD1 ZNF268 ALDOC ETV7 NFE2L3 ZNF71 BIVM GALNT17 WDR17 STAG3 AXIN2 GGT7 CACNB3 SCN8A HUNK ZNF599 TP53I11 ZNF665 POPDC1 BLMH RBM11 ZNF264 MAML2 SLC25A46 TMEM25 TNFRSF19 H4C5 ATP8B2 DMC1 MX1 IRF6 HLA-DPA1 CHST12 GATA3 ZNF283 ZNF419 BMP6 GALNT13 RADIL B3GNT8 CXCL5 EPDR1 STEAP4 FGFR2 CYBA RIMS2 CCR4 KCNQ1 ZIK1 SP140L RAC2 ZNF544 TRIP6 CCND3 CIBAR1 HNF1B FAM110C STYK1 BICDL2 F3 ULK2 LMO4 ABTB3 ELAPOR1 ZFP82 DNAJA4 ZNF853 TCF7L1 AKR1B1 SPINT2 NRN1 B4GALT6 CLGN DBN1 MEX3A FRZB HSPA1A ENC1 EID3 PLAU ZNF879 SNX7 PKP1 ZFP28 INSM1 KCNH2 ALDH1A2 NRSN2 CALCA PEBP1 ZNF547 ME3 CLIP4 IKBKE KCTD14 SPART STK17B KLF15 STK32B SERP2 CARD16 FADS2 ZNF300 FOXA2 RTP4 PYCARD ZNF502 OSBPL7 MLLT11 HAL ZNF197 BAALC NEFH METTL27 ADAMTS17 TFAP2C PIK3R5 ZNF229 RPP25 STAT6 DGLUCY ITPKB TUSC3 TSKU RARA L1TD1 JUP PIP4P2 HLF FUZ ZNF501 MYRIP DDAH2 ZNF583 SACK1G STK33 TTC22 TRIM17 ZNF256 OAS2 ZNF75A ZNF343 FAM24B DUSP4 GSTA4 THRB BCAP29 HOXC9 BCL2 L3MBTL4 B4GALNT4 BMP3 HS3ST1 CCDC122 OTUD7B H1-0 ISYNA1 TMEM171 DET1 ZNF257 ZNF549 PCTP KIT MYO3A MTHFD2 TNFSF11 CABYR VANGL2 PTPRS GJB6 DZIP1 TRIM38 ZNF551 PKDCC SDK2 ZFP30 RND1 NAT1 TRIL APOBEC3C HIF3A PBX1 IVD EN2 TMEM59L GLUL DYRK1B FAM171A1 AVPR1A EGLN2 SLC43A1 ADAM15 TSPAN31 ZNF808 MR1 OXCT1 EPHX3 GALNT14 MEIS2 PTK7 HSD17B8 BSPRY ZNF35 PCP4L1 SV2A SERPINB1 PPFIBP2 BST1 A4GALT NKAPL CCDC50 CREB3L1 PRDM16 GSDMD PPARG CACNA1D SP100 OSBPL3 SSTR1 BMP7 PDE1C ATOH8 PODXL2 PRKCQ RBM4B ZSCAN12 NT5E CDK6 MECOM KIF1A CAVIN3 CRYM SLC22A17 CNNM1 MARCKS GLDC SOX30 NTF3 LPAR1 ZNF703 SLC26A5 TMBIM1 DPYSL4 SLC7A4 GJC1 CLDN10 H2AC8 ZNF518B ZNF214 MINDY1 MEF2C
Column: mmc3.xlsx-Table_S1-Unnamed_1

Genes (676): UNG ZFPM2 JAZF1 CARD10 DLG2 DSC2 THBS1 SLC16A1 SNTB2 NFATC3 CRTAP BMPR2 PITPNB CD276 REEP3 KIT MESD LIFR ERBB3 GALNT7 MAN2A1 UBN2 SLC35D1 FAM8A1 YTHDF3 ACBD5 KIF23 PRC1 ADAM12 TMTC3 HNRNPU ITGB8 FEM1B ZFHX3 REEP4 PLS3 KLHL42 MAP3K3 CCNF GFPT1 MAP3K5 BNIP3 RHOF ZBTB4 XPO1 CBX2 ERLIN1 PXK ZNF239 MZT1 STK40 SLC5A6 CMPK1 KIAA1191 LMNB1 NFYB SLC27A1 EFR3A EIF1AD MYCN CGNL1 CBX3 ARIH1 RASEF TBC1D10B UEVLD STARD13 MBTD1 SIDT2 GSK3B DCAF7 PCGF3 PAIP2 DYRK2 TGFBR2 CCNG1 MRGBP G3BP2 ATP5MC3 SH3PXD2A MFHAS1 NTRK3 CYP20A1 FN1 SPRYD3 ZDHHC20 NR6A1 AQP3 RNF138 UBR7 RESF1 PARD6B RCC2 CDC25A FBXO11 ACTR2 RBMS3 STAT2 CLSPN USP14 KCNQ3 PPP1R11 ADAR RTF1 MTHFD2 FBXO8 HMGB2 MBNL3 PSAT1 PSAP CCDC117 TPPP SLC30A9 TRAK1 KIAA0930 SMAD2 EEA1 TJAP1 PPAT TARBP2 ANKH SLC9A6 IGFBP5 E2F2 ACVR2A VAMP3 CDK2 FGF1 PDCD4 CUL3 SYNRG SIRT1 RAB33B YWHAH ATP13A3 TRAM1 FAM161B SLAIN2 JAK1 YWHAQ MAP7 ARID5B RTN4 AGO4 TET3 PRDM6 SRPK2 SLC20A1 EIF4EBP1 FBN1 MAP2K1 PTPN12 ZNF512B RBM43 NETO2 UBR3 SMARCD1 PLXNC1 DBF4 ITGA2 USP9X SGMS1 MOB4 POGZ MTMR6 TDG METAP1 WASL SH3D19 TWF1 IPPK GRB2 E2F5 OTX1 TMEM170B SMARCA2 ZBTB22 ASH1L PURA TM9SF3 PLEKHO2 GBA2 CFL2 KIF3B HSP90AA1 DNMT3A SLC12A2 SH3RF1 NACC1 UGGT1 HSPD1 PLEKHG2 EZH2 C9orf40 CEP55 BTG2 SLC35G2 FOXQ1 STEAP3 SCD5 SYPL1 CPSF2 GRAMD2B TENT5C CELSR3 NLK ACVR1B DPY19L1 NEDD9 ZMAT3 LAMA2 CYGB PPIL1 SMC1A PPM1D HEG1 CDC50A ANKIB1 CALU PTPRG HMGA1 RBL2 TNPO1 SNRPB2 TMEM91 KLHL20 NAA40 CRIM1 MTHFR PDHX IFNAR1 ZCCHC24 VCL RANBP2 DNA2 CCNK ETS1 PRNP KLHL23 RNF11 PIK3R1 CNOT6L ATG5 NASP CXXC5 RACGAP1 MXD1 SBNO1 SERBP1 SLC7A11 PRKACB RMND5A RAP1GDS1 C2orf69 DAZAP2 KAT7 BAG4 FBXL20 ARRDC4 MAP7D1 RAP1A ZBTB47 TESK2 CREBRF PCGF5 STAT3 KRAS LIMD1 DNMT3B SMAD4 ZNF322 POLR3G LAMC1 MARCKSL1 PAWR PKD2 MCC PLEKHM1 LCLAT1 ATL3 SCD SREK1 NRBP1 PDIA6 CDCA4 EPM2A MYBL2 CRACD KMT2C ITGAV CCNE1 OSTM1 SYBU TSN TGFB2 PIP4K2A FBXL5 TRAF4 RFX7 CCNDBP1 CDC6 SRSF9 KLF9 LYSMD3 C19orf47 CNEP1R1 LHFPL2 RPS6KB1 COL4A2 ENTPD7 PAFAH1B1 CTNNBIP1 GET3 PPP1CC PGM3 BTRC ARHGAP1 B3GNT5 RRM2 TFDP1 SLC38A7 AMOT ACTB RAB1A PRDM1 RUNX2 H2AX EIF4G2 CDKN1A FAM91A1 WDR82 NID1 CHIC1 DNAJC27 MAPRE3 TASOR RARG IPO5 CCDC88C IRF2 NKIRAS1 SLC43A3 RAB10 TET1 ESPL1 TNS1 LYST YWHAZ ATP2B1 ADPRH ADO ZBTB7A GPC4 CDC27 GRHL1 BRWD3 C11orf24 COQ10B SEC23A SGPL1 LOXL2 MAP3K2 TSPAN3 TPM3 GTF2A1 GALNT10 RAP1B CREBL2 RHOC FAM3C GPD1 CLCN3 PIK3AP1 LCORL MYO10 ATP2A2 SHCBP1 LRRC59 MED13 COL2A1 YIPF6 LIMA1 TMEM33 AGO2 ILDR1 CCNJ MTUS1 ATXN7L3B CCNE2 MAPK6 RNF145 IGF2BP1 GCLC SASH1 CYLD HBP1 ELK3 SPRED1 SFXN1 ATP5MK PPP1R2 ANKRD50 ARAP2 ROR1 CCND1 MYO5A PCTP ALDH5A1 KBTBD6 E2F7 ENPP5 ERAP1 LCOR CPEB3 ARHGAP32 CDC34 PRDM4 WHAMM HSP90B1 VPS37A TXNDC5 ARHGAP12 PICALM ZNFX1 ZNF800 ACSL4 HNRNPC GMFB PNISR CTDSPL AMER1 NR3C1 DNAJB9 ZFP36L1 PRKCE BIRC5 SGPP1 GFPT2 IGSF8 HIPK1 TMEM132A ERRFI1 SSRP1 CCNA2 NET1 NPTN PSMD7 STK17B SGTB ABCE1 TERF2IP UBE2V1 NAV1 KIAA0513 FBXL3 AVL9 ARRDC3 ZEB2 YEATS4 APPBP2 FSD1L IRS2 TAOK1 SPTY2D1 ADM PDLIM5 CCDC71L GGA2 CAMSAP2 PLXND1 PDIK1L BIN3 CPS1 RAB8B RUNX1 CCN2 RCN2 PBRM1 PLEKHA1 LRRC40 WNK1 CDK8 SRSF1 UBTD2 ITM2B TMEM245 LIMD2 FBXO45 TRAM2 SPTLC1 UBE2Z RAB14 SIX4 COMMD2 EFCAB14 SEMA4C CYBRD1 MAP3K9 NR1H2 DPYSL2 CCSER2 FCHO2 HNRNPA3 ETV1 TMEM127 FNDC3B RB1 ITGBL1 LIPA NRBF2 SERINC3 HIPK3 GGA3 DEPDC1 KIF13A SEC63 FOXA1 TXNIP E2F6 KLHDC3 GPD1L FASN TMEM167A UBL3 ITGB1 CYYR1 TLK1 ANKFY1 UBE3C AHCYL2 PPP1R12A MTDH USP37 IGF2BP3 SPART FYCO1 RECK CRY2 SLC39A9 SEC24A RNF34 RNF111 CDH11 CAND1 ATP8A1 MORF4L1 CAB39 ARNT COL4A1 BIRC2 SHOC2 MSN ATP6V1B2 CHD9 SH3BGRL OSBPL8 FOXO1 MIB1 UBE2J1 H2AZ1 FOXP1 MAGI3 KAT2B CCND2 CRK SECISBP2L SCAMP2 ZBTB10 MTPAP EOGT BZW1 CUL2 MMP2 GNA13 KMT2D PTEN NFIA CAPZA1 RORA ZFP91 GSKIP MMGT1 MBNL1 DAB2 LOX RAPGEF6 ZBTB5 PRKAR1A USP15 KIF21A IL6ST PHKA1 FRMD6 SNX4 LDLR COL1A2 C5orf24 MYLIP ISCU SESN3 LIMS1 SSX2IP GPATCH8 CDC42 VCF1 RAD23B NRAS TMEM106B TMEM184A EED AKT2 VPS13C CD2AP MITF PAFAH1B2 COL5A2 SMARCB1 KIF14 NAA50 COLEC12 KDR PMAIP1 KBTBD11 GIGYF1 UBASH3B TIAM1 LAPTM4A PHTF2 KLRD1 KPNA1 WIPF1 ZWINT FEM1C ACVR1 FOXF2 SERPINE1 ELAVL2 RASSF8 TMEM43 SATB1 TNS4 GLCE VPS33A HIP1 EPHA4 SLC44A1 TPD52 MIER1 COPS2 MKRN3 GCH1 TOR2A HNRNPF NREP VEGFA ARCN1 ITGA5 PTPRD CHEK1 VCAN SEL1L3 TBL1XR1 MYOCD LDLRAP1 FOLR1 GALNT1 EXOC8 USP32 ZEB1 EFR3B KPNA2 RND3 RPS6KA3 FRS2 BICD2 MEST
Column: mmc3.xlsx-Table_S2-Unnamed_1

Genes (496): LRRC71 CAPSL ALPK2 FAM107A MYOCD ALOX15 PTGFR GJB6 DNASE1L3 INHA TUBB3 GREB1L SNTN ANGPTL7 VIPR1 CASQ2 SHC3 OMG GPR19 AKR1B15 PLCXD3 SCUBE1 CEACAM8 RSPO4 NGEF OGN IL37 GPIHBP1 LRRC18 BTNL9 PGC DTHD1 APOBEC1 SLIT3 DNA2 HHIP VIL1 SYT15 OR51E1 TMEM132C ZNF366 NPW TTK FPR2 INMT PROC EFCC1 VEGFD HMGCS2 FYB2 AGRP MMP10 SCN4B DRC5 GPA33 SPRED3 CDCA2 C1QTNF7 CDCA3 RGS13 KRTAP5-1 ADAMTS8 PIF1 TYRP1 IL5RA ATP1A2 BEX1 HOXA10 CDC25A CIMIP6 TDRD5 RSPO2 ANKRD66 SLCO1A2 KRT83 ASPM SLC13A2 DNAAF6 MROH9 KIF4A MS4A15 CST5 SLC5A1 AGTR2 GGTLC2 CD300LG IRX1 H2BC17 SEC14L3 ERICH3 NECAB1 GNG4 DYNLRB2 GKN2 HOXB13 BUB1B PLA2G3 DLGAP5 WDR38 AFF3 ASPNAT SCARA5 ZYG11A S100A12 MACROD2 RANBP3L CENPF TMSB15A CHIA RNF186 ACADL NEK2 GINS4 GINS1 ZNF695 TCF21 MMP3 PEBP4 LGSN GPR17 MORN5 PRSS3 VEPH1 ADRB1 IGF2BP1 DIO2 ANXA8 PI16 GSTA3 PADI1 NEGR1 ADGRB3 DEPDC1B LRRC36 GTSE1 H1-3 TNXB MMP12 SLC2A5 NKX1-2 RNF182 B4GALNT4 SYNDIG1L SOSTDC1 P2RX2 VWA3A CCL14 GCSAML RAB3B FBN3 TTLL10 ABI3BP PGM5 HMGA2 C11orf97 PLA2G4F TMEM63C H2BC8 GREM1 XRCC2 DMRTA2 CHRM1 EDN3 ADAM12 GPR87 C2CD4D MUC16 ODAM PDX1 ANGPT1 GLB1L3 FAM216B CDK5R2 EXO1 CCDC150 MS4A8 IQCN ACTN2 MMP1 CCL23 ADH1A NDC80 SIX2 STAC CLIC5 GJB2 NR0B2 POLQ C10orf67 CACNB4 KRT6A KIF14 KIF15 NCAPG C12orf56 ERCC6L SGCG ASPA TMEM232 SPRR1B FXYD1 TMEM252 KCNA5 CARD14 COL6A5 DNAH9 CNR1 PRG4 AKR7L FFAR4 TTC29 C11orf86 ROBO2 STOML3 SCN8A PPP4R4 SCN1A HOXC9 TRIM15 LGI3 HOXB9 CHRDL1 ZBED2 SFRP5 CIMIP1 BARX1 SKA1 CDO1 GPD1 ECEL1 INSYN1 SLC5A9 SERTM1 CACNA2D2 LHFPL3 TESMIN ADRB2 CDC25C BCHE ADH1B HPSE2 TEKT1 ENTPD8 ZIC2 PRSS2 IBSP CA4 MAMDC2 KCNJ5 PDZD2 NXPH4 ITLN2 SYT12 SLC46A2 GRIA1 TUBA4B DLL3 RXRG SCN7A CYP24A1 CBY2 BNIP5 ASPG CA3 LY6D ZBTB16 CHST9 SP8 AKR7A3 IL11 PZP NTNG1 PREX2 NCKAP5 LCN6 CHRNA5 CYP4B1 C1orf87 BPIFA2 CNKSR2 CACNG6 CLPSL2 CLEC6A ART4 GPC2 TMEM171 UMODL1 PENK OVCH1 GYPE ITLN1 C6orf118 FGB CWH43 ERBB4 SPMIP6 FABP4 AADAC LEFTY2 APOBEC4 ALKAL2 RCOR2 CORO2B CNTN6 RNF183 COL6A6 DES YBX2 LHX2 CENPE RASGRF1 PBK AQP4 TMEM100 HTR3C ESPL1 LRRN3 OTC CNGA4 TMEM212 CNGA3 TCEAL2 NETO1 SHOX2 LCN12 MUC13 SGO1 CNTFR PITX1 CATSPERD ZNF385B MUSK ACOXL EPYC APCDD1L CYP2F1 IGSF10 SKA3 NKAIN1 GDF10 CFTR CCDC141 WIF1 IL31RA PDIA2 F11 SLC6A4 RHBDL1 PKNOX2 PACRG GAL CCDC60 HOXC13 HOXC10 ARC H2AC7 IGFL2 SEC14L6 CAV3 KNL1 SPX PLPP4 HHIPL2 RGS22 TROAP IL1A MAGEA3 GNGT1 COCH ADRA1A TICRR ADGRF4 IL36RN AKR1B10 MMP13 TFF1 CTNND2 TRIM71 PHACTR1 PLA2G1B GPM6A WFDC6 E2F7 GGTLC1 ESCO2 ITPKA JPH4 KIAA0408 CASKIN1 GHR CRABP1 CFAP77 CFAP107 TTLL7 ORC1 FGF10 NCAPH SCN2B CKMT1B NXF3 OR2B6 CENPI WNT3A TMPRSS11E RS1 MYEOV ECRG4 HASPIN IHH MYOZ1 PITX2 HJURP FOXI3 HOATZ CLDN18 ADAMTSL3 KLK6 GUCA2A SLC15A1 RETN GSTM5 PPARGC1A RDM1 SH3GL2 ST8SIA6 MCM10 H2BC7 HMGCLL1 RAB26 HSD17B13 MS4A2 CPB2 SLC24A4 OVCH2 RUMY2 HPDL RAD54L GFRA1 TERT CRTAC1 COLGALT2 ANXA8L1 NUF2 FOXE1 VGLL1 CENPA MELK SFTPC CABYR FGL1 PGR PRAME IGF2BP3 SLCO1B3 ABCA8 ANGPTL5 PAEP CCDC85A CLSPN PCSK2 BMPER SPAG6 HELLS DNAI2 NEIL3 KHDRBS2 WNT7A TNFSF11 DEPDC1 E2F2 TM4SF5 PIMREG RSPO1 KIF18B CTXND1 ITIH5 C6 AARD KRT27 ENTREP1 KRT16 PTPRH CKAP2L ANGPT4 MYL3 SCGB1A1 HOXC11 UCN2 MYOC IL22RA2 AKAP14 NTRK2 CABCOCO1 DNASE2B COL11A1 CLXN
Column: mmc3.xlsx-Table_S5-Supplementary_Table_S5_Subtype-specific_genes

Paper: PMC12166690
